Paper: PMC8264379
Source: Rummagene, which extracts columns of genes from supplementary tables. Genes are given as human symbols even where the study used another organism, and not in the table's order.

Column: mmc1.docx-1-ABCB1
Genes (9): ABCC1, ABCC10, ABCC2, ABCC3, ABCC6, ABCG2, ABO, ACTA1, ADORA1

Column: mmc1.docx-1-ADORA2A
Genes (9): ADORA2B, AHR, ATOX1, BCL2, BCL2L1, BCL2L2, CA2, CHEK2, RTCB

Column: mmc1.docx-1-COL24A1
Genes (9): CYP1A2, CYP2B6, CYP2C8, CYP2E1, CYP3A4, CYP3A5, DCT, ELF1, EPAS1

Column: mmc1.docx-1-GSTP1
Genes (9): GSTT1, HES1, HES4, HIF1A, LYZ, MAPK8, MAPK9, MAPT, MMP1

Column: mmc1.docx-1-MMP10
Genes (8): MMP12, MMP13, MMP2, MMP27, MMP3, MMP9, PRKCA, PRKCB

Column: mmc1.docx-1-PRKCD
Genes (9): PRKCG, PRKCQ, PRSS1, PTGS1, PTGS2, PTPN1, PTPN2, SLC5A1, SLC5A10

Column: mmc1.docx-1-SLC5A11
Genes (9): SLC5A2, SLC5A3, SLC5A4, SLC5A9, SLC6A14, SLC6A2, SLC6A3, SLC6A4, SLC6A5

Column: mmc1.docx-1-SLC6A7
Genes (9): SLC6A7, SLC6A9, TDP1, TOP2A, TOP2B, TRPV1, TRPV4, TYR, UGT1A1
